Paper: PMC11117547
Gene lists read by software from the paper's tables and supplementary files (Rummagene). Names were converted to human gene symbols, whatever the organism studied; row order is not kept.

Column: bioengineering-11-00470.nxml-Table_1-Feature_Combination
Genes (5): F5, F3, ATP5PF, F7, F2
